Paper: PMC7545139 (part 1 of 2)
Gene lists read by software from the paper's tables and supplementary files (Rummagene). Names were converted to human gene symbols, whatever the organism studied; row order is not kept.

Column: supp_gr.262295.120_Supplemental_Table_S2.xlsx-Sup_Table_2_Early_DE-Knockdown; supp_gr.262295.120_Supplemental_Table_S3.xlsx-Sup_Table_3_Late_DE-Knockdown; supp_gr.262295.120_Supplemental_Table_S1.xlsx-Sup_Table_1_Unstratified_DE-Knockdown
Caption: Supplemental Material
Genes (10): ADNP, ARID1B, ASH1L, CHD2, CHD8, CTNND2, DYRK1A, HDAC5, MECP2, PTEN

Column: supp_gr.262295.120_Supplemental_Table_S2.xlsx-Sup_Table_2_Early_DE-Gene
Caption: Supplemental Material
Genes (2115): A1BG, AAK1, AAMP, AARSD1, AASDHPPT, ABRACL, ABT1, ACADM, ACAP3, ACAT1, ACAT2, ACO1, ACOT13, ACOT7, ACP1, ACSF2, ACSF3, ACSL3, ACTB, ACTC1, ACTG1, ACTL6A, ACTR10, ACVR2B, ACYP1, ADAR, ADD1, ADGRG1, ADGRL1, ADISSP, ADNP, ADRM1, AFAP1, AFF4, AFMID, AGAP1, AGO1, AGPAT2, AHI1, AK1, AK3, AKAP13, AKAP8L, AKAP9, AKIRIN1, AKIRIN2, AKR1C1, ALCAM, ALDH18A1, ALG14, ALG3, ALG5, ANAPC13, ANAPC15, ANAPC16, ANK2, ANKIB1, ANKRD13A, ANKRD13D, ANKRD39, ANKRD54, ANP32A, ANP32B, ANTKMT, AP1G1, AP1S2, AP2M1, AP3M1, AP3S1, APAF1, APBB1, APC, APC2, APEX1, APH1A, APLP1, APLP2, APMAP, APOO, APP, APRT, APTX, ARF3, ARF4, ARGLU1, ARHGAP35, ARHGEF9, ARID1A, ARID3A, ARID4A, ARID4B, ARL14EP, ARL16, ARL5A, ARL6IP4, ARL6IP5, ARLN, ARMC6, ARMC8, ARPC1A, ARPC2, ARPC3, ARPC4, ARPC5, ARPC5L, ARRDC3, ARVCF, ASAH1, ASAP1, ASGR1, ASH1L, ASIC4, ASNS, ASNSD1, ASPHD1, ASRGL1, ATCAY, ATF2, ATF4, ATF6, ATF6B, ATF7IP2, ATG4D, ATIC, ATL1, ATM, ATP11A, ATP1A3, ATP1B1, ATP5F1A, ATP5F1B, ATP5IF1, ATP5MC1, ATP5PB, ATP5PD, ATP6V0B, ATP6V0D1, ATP6V1G1, ATP6V1G2, ATP9A, ATRX, ATXN2, ATXN3, AUP1, AZI2, B2M, B3GAT2, B4GALT5, B9D1, BAALC, BACE1, BACH1, BAG1, BAG6, BAIAP2, BAX, BAZ1A, BAZ1B, BBLN, BCAR1, BCAS2, BCAT1, BCCIP, BCL7A, BCLAF1, BDP1, BEX1, BEX4, BFAR, BICD1, BIN1, BIRC6, BLCAP, BLOC1S6, BLTP1, BMS1, BNIP1, BNIP3L, BOD1, BORCS7, BRD2, BRD8, BRMS1, BSG, BTBD7, BTG3, BTN2A2, BUD23, BUD31, BZW2, C12orf43, C12orf75, C14orf119, C14orf132, C15orf40, C19orf25, C19orf53, C1QBP, C1orf122, C1orf21, C1orf35, C1orf53, C8orf33, CACFD1, CACUL1, CACYBP, CADM1, CADM2, CALD1, CALM1, CALM3, CAMK2B, CAMLG, CAMSAP2, CAMTA1, CANX, CAP2, CAPZA1, CAPZB, CARD19, CARHSP1, CARM1, CASP3, CAST, CBFA2T2, CBR1, CBX2, CBY1, CCAR1, CCDC107, CCDC112, CCDC12, CCDC137, CCDC14, CCDC167, CCDC34, CCDC43, CCDC47, CCDC50, CCDC59, CCDC6, CCDC66, CCDC90B, CCDC92, CCER2, CCNB1IP1, CCNI, CCNJ, CCNK, CCNL2, CCNT1, CCNY, CCT3, CCT6A, CCT7, CD163L1, CD24, CD276, CD63, CDC16, CDC37L1, CDC42SE1, CDH2, CDIP1, CDK19, CDK2AP2, CDK4, CDK5, CDKN1B, CDS2, CDV3, CEBPZ, CECR2, CELF2, CELF4, CELSR3, CENPF, CENPT, CEP164, CEP170, CEP20, CEP290, CEP350, CERS6, CETN2, CFAP119, CFAP251, CFAP298, CFAP36, CFDP1, CFL2, CGGBP1, CHAMP1, CHCHD1, CHCHD6, CHD1, CHD2, CHD7, CHD8, CHD9, CHGB, CHLSN, CHMP1B, CHMP2A, CHMP3, CHMP5, CHN1, CHORDC1, CHRNA1, CHTF8, CHTOP, CHURC1, CIAO2A, CIAO2B, CIB1, CILK1, CINP, CIRBP, CIRSR, CITED2, CIZ1, CKAP4, CKB, CKLF, CKS1B, CKS2, CLASP1, CLASP2, CLASRP, CLCC1, CLCN3, CLEC4G, CLGN, CLIC1, CLINT1, CLK3, CLNS1A, CLTA, CLTB, CLTC, CLU, CMC1, CMIP, CMSS1, CMTM3, CMTM7, CNBP, CNDP2, CNIH4, CNOT4, CNOT6, CNOT7, CNPY2, CNRIP1, CNST, CNTN2, COA6, COIL, COMMD1, COMMD3, COMMD4, COMMD6, COPA, COPE, COPRS, COPS4, COPS5, COPS9, COPZ1, COQ4, CORO2B, COX11, COX14, COX16, COX19, COX20, COX4I1, COX5A, COX6A1, COX6C, COX7A2L, COX7C, COXFA4, CPE, CPNE3, CRABP2, CREB3, CREBRF, CSNK1A1, CSNK1D, CSNK1E, CSRP2, CST3, CSTB, CSTF3, CTBP1, CTDSPL2, CTHRC1, CTNNA1, CTNNB1, CTNNBL1, CTXN1, CUL1, CUL5, CUX1, CWC15, CWC25, CWC27, CWF19L2, CXADR, CXXC4, CXXC5, CYB5A, CYB5D2, CYC1, CYCS, CYFIP2, CYSTM1, CYTH2, CZIB, DACH1, DAD1, DAGLB, DAP3, DBN1, DCAF11, DCAF7, DCAKD, DCC, DCP1A, DCP2, DCTN1, DCTN5, DCTN6, DCTPP1, DCUN1D1, DCX, DCXR, DDAH2, DDB1, DDIT3, DDRGK1, DDT, DDX18, DDX21, DDX3X, DDX42, DDX46, DDX5, DDX52, DDX6, DECR1, DEDD2, DEF8, DEK, DENND10, DENR, DERL2, DESI2, DFFA, DGCR6L, DGKZ, DHCR24, DHFR, DHX15, DHX29, DHX40, DHX9, DKC1, DLD, DLG4, DMAC1, DNAH14, DNAJA1, DNAJC15, DNAJC18, DNAJC19, DNAJC2, DNAJC4, DNAJC7, DNAJC8, DNAJC9, DNAL4, DNALI1, DNM1L, DNMT3A, DNPH1, DNTTIP2, DOC2B, DOHH, DPCD, DPF2, DPH3, DPM1, DPM3, DPP8, DPY30, DPYSL2, DPYSL3, DPYSL5, DR1, DRAP1, DRAXIN, DRD2, DRG1, DST, DSTYK, DUOX1, DUT, DVL3, DXO, DYNC1H1, DYNC1LI2, DYNC2I1, DYNLT2B, DZIP3, EAF1, EAPP, EBF1, EBF3, ECHDC1, ECHS1, ECSIT, EEF1A1, EEF1B2, EEF1D, EEF1E1, EEF2, EFNA5, EHBP1, EHMT2, EID1, EID2B, EIF2AK2, EIF2AK4, EIF2B4, EIF2S2, EIF3E, EIF3H, EIF3I, EIF3J, EIF3K, EIF3M, EIF4A1, EIF4A2, EIF4A3, EIF4B, EIF4E, EIF4G1, EIF4H, EIF5B, ELAVL1, ELAVL3, ELOF1, ELOVL4, ELP3, ELP6, EMC10, EMC3, EMC4, EMC6, EMC7, EMC8, EMD, EMG1, EMP2, EMP3, EMX2, EN1, ENAH, ENC1, ENDOV, ENO1, ENO3, ENOX1, ENSA, EP300, EPB41, EPC1, EPHB2, EPHX1, EPM2AIP1, EPN2, EPRS1, EPS8L1, ERCC4, ERG28, ERGIC3, ERH, ESD, ESRRA, ETFB, ETFRF1, ETHE1, ETV1, EWSR1, EXOC1, EXOC5, EXOSC1, EXOSC4, EXOSC5, EXOSC7, EXOSC8, EZH2, FAAP20, FABP3, FABP5, FADS1, FADS2, FAIM2, FAM107B, FAM110A, FAM168B, FAM171B, FAM177A1, FAM184B, FAM204A, FAM219B, FAM222B, FAM89B, FARS2, FARSA, FASN, FASTK, FAU, FBL, FBRS, FBXL15, FBXL17, FBXL5, FBXO2, FBXO21, FBXO22, FDFT1, FDPS, FDX1, FDX2, FER, FEZ1, FEZ2, FGD4, FKBP1A, FKBP2, FKBP3, FKBP4, FKBP7, FKBP8, FLAD1, FLOT1, FNBP4, FNDC3A, FNDC5, FNIP1, FOXO3, FOXRED1, FOXRED2, FRG1, FRMD4A, FRMD4B, FUBP1, FUNDC1, FUNDC2, FUS, FXYD1, FXYD7, FYN, FZD3, G6PD, GAA, GABARAP, GABRB3, GADD45A, GADD45G, GADD45GIP1, GAL, GALNT16, GAP43, GART, GBA2, GDAP1L1, GDF11, GDI1, GDI2, GET1, GET3, GFRA1, GFUS, GIGYF2, GKAP1, GLG1, GLIPR2, GLO1, GLRX, GLRX3, GLYR1, GMNN, GNAI1, GNAS, GNB2, GNG2, GNG3, GNG4, GNG8, GNL3, GNPTG, GOLGA1, GOLGA8A, GOLGB1, GOLIM4, GON4L, GOSR1, GOT2, GPANK1, GPATCH2L, GPATCH4, GPATCH8, GPC2, GPC6, GPM6A, GPM6B, GPR153, GPR155, GPRC5C, GPRIN3, GPS1, GPX3, GRB2, GREB1, GRINA, GRIPAP1, GSE1, GSTM3, GSTP1, GTF2A1, GTF2F1, GTF2H5, GTF2I, GTF3A, GTF3C4, GTF3C5, GTPBP1, GYPC, H1-0, H2AC25, H2AZ1, H2BC5, H3-3A, H3-3B, H4C3, HACD3, HAUS1, HAX1, HCFC1R1, HDAC2, HDAC5, HDDC2, HDLBP, HERC1, HES6, HEXD, HIF1AN, HIGD2A, HIKESHI, HLA-A, HLTF, HMGA1, HMGB1, HMGB2, HMGB3, HMGCS1, HMGN2, HMGN3, HMGN5, HNRNPA0, HNRNPA1, HNRNPA2B1, HNRNPA3, HNRNPAB, HNRNPD, HNRNPDL, HNRNPH1, HNRNPH3, HNRNPK, HNRNPL, HNRNPM, HNRNPU, HNRNPUL1, HPCA, HPF1, HRH2, HSBP1, HSD11B1L, HSP90AA1, HSP90AB1, HSP90B1, HSPA5, HSPB1, HSPD1, HSPE1, HSPH1, HUWE1, HYOU1, IBTK, ID2, IDH3B, IDH3G, IER2, IFI27L2, IFRD1, IFRD2, IFT20, IFT22, IFT25, IFT81, IGDCC3, IGF2BP1, IGF2BP2, IGF2R, IGFBP5, IK, ILF3, ILK, IMMP1L, IMMP2L, IMMT, IMP3, IMPDH2, INAFM1, ING4, INHBE, INTS12, IQCE, IQSEC1, IRAK1, IRAK1BP1, IRF2BP2, IRX2, ISCA2, ISCU, ISOC2, ITFG2, ITGAE, ITGB1BP1, ITM2B, ITM2C, ITSN1, IVD, IWS1, JAGN1, JMJD1C, JOSD2, JPT1, JTB, JUN, JUNB, JUND, KALRN, KARS1, KAT6A, KAT6B, KBTBD6, KCNQ2, KCTD20, KDM1A, KDM2B, KDM5A, KDM5B, KDM6B, KHDRBS1, KIAA0232, KIAA0586, KIAA1143, KIAA1191, KIAA2013, KIF19, KIF21A, KIF22, KIF2A, KIF3A, KIF5C, KLC1, KLF12, KLF7, KLHDC8B, KLHL24, KLHL35, KMT2A, KMT5B, KNOP1, KPNA1, KPNA2, KPNA4, KPNA5, KRIT1, L1CAM, L3MBTL3, LAMTOR2, LAMTOR4, LANCL2, LAPTM4A, LARP1B, LARS1, LDHA, LDHB, LDOC1, LEPROTL1, LETMD1, LGI4, LHX9, LIMD2, LIN7B, LMBR1L, LMNA, LONP2, LPIN1, LRCH4, LRIF1, LRRC75A, LRRFIP1, LRRN3, LRWD1, LSM1, LSM12, LSM14A, LSM3, LSM4, LSM5, LSM7, LTAP1, LUC7L, LY6E, LYAR, LYPLA1, LYPLAL1, LYRM1, LYRM2, LYRM4, MAB21L2, MACF1, MACO1, MACROH2A1, MAD2L1, MAD2L1BP, MADD, MAGI1, MAGI3, MALSU1, MAN1A2, MANF, MAP1A, MAP1B, MAP1LC3B, MAP2, MAP3K2, MAP3K7, MAP4K4, MAP6, MAP7D3, MAP9, MAPDA, MAPK10, MAPK1IP1L, MAPRE2, MARCHF7, MARCKSL1, MAT2A, MAX, MAZ, MBD4, MBTPS1, MCFD2, MCL1, MCRIP2, MCRS1, MDFI, MDH1, MDH2, ME2, MECP2, MED17, MED19, MED25, MED27, MED29, MED4, MEF2A, MEF2C, METAP2, METRN, METTL26, METTL2B, MEX3A, MFAP1, MFAP2, MFAP4, MFNG, MGST3, MICOS10, MICOS13, MIDN, MIEN1, MIF, MIMS2, MIX23, MKKS, MLLT1, MLLT10, MLLT11, MMAB, MMADHC, MMD, MMP16, MNAT1, MOB4, MORC2, MORF4L1, MORF4L2, MORN2, MOSPD3, MPC1, MPHOSPH10, MPLKIP, MPST, MPV17, MRAS, MRFAP1, MRGBP, MRPL12, MRPL13, MRPL15, MRPL17, MRPL18, MRPL19, MRPL2, MRPL20, MRPL22, MRPL24, MRPL27, MRPL30, MRPL32, MRPL35, MRPL36, MRPL37, MRPL42, MRPL44, MRPL46, MRPL47, MRPL50, MRPL52, MRPL55, MRPS10, MRPS11, MRPS12, MRPS14, MRPS15, MRPS17, MRPS18A, MRPS18B, MRPS18C, MRPS2, MRPS25, MRPS26, MRPS30, MRPS6, MRPS7, MRTO4, MSI1, MSI2, MSL3, MSN, MSRB1, MT-ATP6, MT-ATP8, MT-CO1, MT-CO2, MT-CO3, MT-CYB, MT-ND2, MT-ND3, MT-ND4, MT-ND4L, MT-ND5, MT-ND6, MTCH1, MTDH, MTERF2, MTERF4, MTFR1L, MTHFD2, MTIF2, MTIF3, MTLN, MTMR9, MTNAP1, MTPN, MTRES1, MTREX, MTX2, MXRA8, MYDGF, MYEF2, MYG1, MYL12B, MYL6, MYL6B, MYO10, MYO6, N4BP2L2, NAA10, NAA20, NAA38, NAA50, NAGK, NANS, NAP1L1, NAP1L4, NAPG, NARF, NARS1, NASP, NAT14, NAV1, NBDY, NBEAL1, NCAM1, NCBP2, NCOA1, NCOA6, NCOA7, NCOR1, NCOR2, NCSTN, NDRG4, NDUFA1, NDUFA10, NDUFA12, NDUFA13, NDUFA2, NDUFA3, NDUFA5, NDUFA6, NDUFAB1, NDUFAF4, NDUFB10, NDUFB2, NDUFB3, NDUFB4, NDUFB5, NDUFB6, NDUFC1, NDUFS1, NDUFS2, NDUFS4, NDUFS5, NDUFS6, NDUFS7, NDUFV3, NECAP2, NECTIN2, NEFL, NEFM, NELFA, NELFE, NEMF, NES, NEUROD1, NEUROD4, NFASC, NFATC2IP, NFE2L2, NFYC, NGDN, NHLH1, NHLH2, NHP2, NICOL1, NIFK, NIN, NIPSNAP2, NIT1, NIT2, NKAIN3, NKAIN4, NKAP, NLRP1, NME3, NME4, NMT1, NMT2, NOC2L, NOL3, NOL4L, NOL7, NOP53, NOP56, NOPCHAP1, NOS1AP, NOVA1, NOVA2, NPM1, NPM3, NPR2, NR2F1, NR3C1, NREP, NRP2, NSD2, NSD3, NSG1, NSRP1, NSUN5, NT5C3B, NTAN1, NTAQ1, NTF3, NTHL1, NUCLEOLIN, NUDC, NUDCD3, NUDT11, NUDT14, NUDT16L1, NUDT2, NUDT3, NUMA1, NUMBL, NUP188, NUTF2, NVL, NXT1, OARD1, OGA, OLFM1, ORAI2, ORMDL2, OSBPL9, PA2G4, PABIR1, PADI2, PAFAH1B1, PAIP1, PAK1, PALM, PANK3, PARL, PARP1, PARP6, PATZ1, PBRM1, PCBD1, PCBP3, PCBP4, PCIF1, PCM1, PCMT1, PCMTD1, PCNX4, PCSK7, PDAP1, PDCD11, PDCD4, PDCD6IP, PDE6D, PDE7A, PDE9A, PDIA3, PDIA6, PDK2, PDLIM4, PDLIM7, PDPK1, PDRG1, PDZD11, PEBP1, PEF1, PELI2, PELP1, PEMT, PEPD, PEX16, PFDN2, PFDN4, PFDN6, PFKM, PGD, PGF, PGLS, PGRMC1, PGRMC2, PHACTR4, PHAX, PHB1, PHF14, PHF20L1, PHGDH, PHKB, PHLDA1, PHTF1, PHYH, PIAS1, PIAS4, PIERCE2, PIGF, PIH1D1, PIK3C2B, PIN1, PIN4, PJA2, PKIG, PKM, PLD3, PLEKHA1, PLEKHO1, PLTP, PLXNA3, PMEL, PMF1, PMPCA, PNISR, PNKD, PNPT1, PNRC2, POLD2, POLR1F, POLR2A, POLR2B, POLR2C, POLR2E, POLR2G, POLR2J3, POLR2K, POLR2L, POLR3A, POLR3D, POP7, POR, POU2F1, POU2F2, POU3F4, POU4F1, PPA1, PPA2, PPCS, PPDPF, PPID, PPIH, PPM1G, PPP1CA, PPP1R12A, PPP1R14B, PPP1R15A, PPP1R17, PPP1R1C, PPP1R2, PPP1R27, PPP1R7, PPP1R8, PPP2R1A, PPP2R2A, PPP2R5E, PPP3CA, PPP3CB, PPP4R2, PRDM2, PRDX1, PRELID1, PRELID3B, PRKACA, PRKAR2A, PRKDC, PRMT9, PRPF31, PRPF38B, PRPF40A, PRPF6, PRRC2B, PRRC2C, PRRT2, PRXL2A, PSAP, PSEN1, PSMA2, PSMA3, PSMA4, PSMA5, PSMA6, PSMB1, PSMB5, PSMC1, PSMC3, PSMC4, PSMC5, PSMD13, PSMD14, PSMD4, PSMD8, PSMG1, PSMG2, PSMG3, PTBP1, PTCD3, PTGDS, PTGES3, PTGR3, PTH2, PTMA, PTMS, PTPMT1, PTPN2, PTPRF, PTPRG, PTPRS, PTRHD1, PTS, PTTG1, PUF60, PUM1, PUM3, PXDN, PYM1, QDPR, QPRT, QRSL1, R3HDM1, R3HDM2, R3HDM4, RAB10, RAB11B, RAB14, RAB21, RAB31, RAB3GAP2, RAB4B, RAB6A, RABAC1, RABEP1, RABIF, RAC1, RAC3, RACK1, RAD17, RAD23A, RAD23B, RAD51C, RAD54L2, RAE1, RAF1, RALA, RALBP1, RALY, RAN, RANBP1, RANGRF, RAPGEF5, RARS1, RASGEF1B, RASGRP2, RB1CC1, RBAK-RBAKDN, RBBP4, RBBP7, RBCK1, RBFOX3, RBM10, RBM25, RBM3, RBM39, RBM48, RBM6, RBM8A, RBMX, RCC2, RCN1, RDH11, RDX, REEP2, REEP5, REEP6, REM2, REPS1, RERE, RETREG2, RETREG3, REX1BD, RFC1, RGS10, RGS12, RGS16, RHBDL3, RHEB, RHOC, RIF1, RIIAD1, RIOK3, RIPOR2, RITA1, RLIM, RMC1, RNASEH2B, RNASEH2C, RND2, RNF10, RNF114, RNF130, RNF145, RNF146, RNF168, RNF181, RNF24, RNF41, RNF7, RNF8, RNH1, RNMT, RNPS1, ROBO1, ROBO2, ROMO1, RP9, RPA3, RPAP2, RPF1, RPP25L, RPRD1A, RPRD2, RPRM, RPUSD3, RRAGA, RRM1, RSBN1L, RSF1, RSL1D1, RSRC1, RSU1, RTF1, RTF2, RTL8B, RTL8C, RTN1, RTN4, RUFY3, RUNX1T1, RUSC1, RUVBL1, S100A13, S100A6, SACS, SAMD1, SAMD14, SAMM50, SAP18, SAR1A, SARAF, SARNP, SART3, SATB1, SBNO1, SCAF11, SCAND1, SCARB2, SCMH1, SCNM1, SCO1, SCO2, SCPEP1, SCRN1, SDAD1, SDCBP, SDHC, SDHD, SDR39U1, SEC11C, SEC14L1, SEC62, SEC63, SEH1L, SEL1L, SELENOF, SELENOK, SELENOM, SELENOS, SELENOW, SEMA6A, SENP2, SENP5, SEPTIN11, SEPTIN7, SEPTIN9, SERAC1, SERBP1, SERINC1, SERP1, SERP2, SERPINF1, SESN3, SET, SETD2, SEZ6L, SF1, SF3A3, SF3B1, SF3B4, SF3B5, SFPQ, SFSWAP, SH3BP5L, SH3GLB1, SHD, SHF, SHISA5, SHPRH, SIGIRR, SIVA1, SIX1, SKI, SKIC3, SKIC8, SKP1, SLC16A1, SLC17A6, SLC25A23, SLC25A36, SLC25A39, SLC25A4, SLC25A5, SLC25A6, SLC33A2, SLC35B1, SLC35E3, SLC38A2, SLC39A10, SLC39A6, SLC4A1AP, SLC5A3, SLC75A1, SLC7A6OS, SLIRP, SLU7, SLX9, SMAP1, SMARCA1, SMARCA4, SMARCA5, SMARCC2, SMARCD1, SMC1A, SMC3, SMC4, SMDT1, SMG1, SMG6, SMIM12, SMIM29, SMIM30, SMIM7, SMIM8, SMUG1, SNAP47, SNAPC1, SNAPC2, SNAPC3, SNCG, SNN, SNRNP25, SNRNP27, SNRNP40, SNRNP70, SNRPA, SNRPA1, SNRPB, SNRPC, SNRPD1, SNRPD3, SNRPE, SNRPF, SNRPN, SNU13, SNW1, SNX29, SNX3, SOBP, SOCS4, SOCS6, SON, SOX11, SOX4, SOX5, SPAG16, SPAG7, SPARC, SPATS2, SPATS2L, SPCS1, SPCS2, SPG21, SPON2, SPOP, SQLE, SQSTM1, SRA1, SREBF2, SREK1IP1, SRGAP1, SRL, SRP14, SRP72, SRP9, SRPK2, SRRM1, SRRM2, SRRM3, SRRM4, SRSF10, SRSF11, SRSF2, SRSF3, SRSF5, SRSF6, SRSF7, SS18L2, SSB, SSBP1, SSBP2, SSBP3, SSBP4, SSR1, SSR2, SSR4, SSRP1, SST, SSTR2, SSU72, ST3GAL2, ST7, ST8SIA2, STAP2, STARD3NL, STAU2, STIP1, STK38, STMN2, STMN4, STOML2, STRAP, STX16, STX5, STX8, SUCLG1, SUCO, SUDS3, SUGP2, SUMO1, SUPT16H, SUPT20H, SUPT4H1, SUPT5H, SUPT6H, SURF6, SUZ12, SV2A, SVIL, SWI5, SYAP1, SYCE1L, SYF2, SYNC, SYNCRIP, SYNGR1, SYNRG, SYP, SYT1, SZRD1, TAF1D, TAF9, TAGLN2, TALDO1, TAOK1, TARS3, TASOR, TAX1BP1, TAX1BP3, TBC1D16, TBC1D19, TCEA2, TCEAL3, TCEAL4, TCEAL7, TCEAL9, TCF12, TCF3, TCF4, TCOF1, TCP10L, TDG, TEAD2, TECR, TENM3, TERF2IP, TET1, TEX264, TFAM, TFDP2, THOC2, THOC5, THOC7, THSD7A, THSD7B, TIGAR, TIMM10, TIMM13, TIMM17A, TIMM17B, TIMM23, TIMM44, TIMM50, TIMM9, TIMMDC1, TIMP2, TKT, TLCD3B, TLE4, TLNRD1, TM2D2, TM2D3, TM7SF2, TMA16, TMBIM6, TMCO1, TMED10, TMED3, TMED4, TMED9, TMEM11, TMEM126B, TMEM132A, TMEM134, TMEM147, TMEM14C, TMEM160, TMEM167A, TMEM170A, TMEM183A, TMEM205, TMEM208, TMEM219, TMEM223, TMEM230, TMEM256, TMEM258, TMEM50A, TMEM59, TMEM60, TMEM70, TMEM80, TMEM9, TMEM97, TMOD3, TMSB10, TMSB4X, TMX2, TNC, TNFRSF19, TNKS, TNNC2, TNNI1, TNPO2, TNRC6A, TNRC6C, TOLLIP, TOMM20, TOMM22, TOMM40, TOMM5, TOP1, TOR1AIP2, TOR2A, TOX4, TP53I11, TP53I3, TP53RK, TPD52L2, TPM1, TPM2, TPM3, TPPP3, TPT1, TRA2A, TRA2B, TRABD, TRAP1, TRAPPC1, TRAPPC4, TRIAP1, TRIM24, TRIM27, TRIM28, TRIM36, TRIM37, TRIM44, TRIR, TRMT6, TRMT9B, TRNAU1AP, TSC22D1, TSC22D4, TSEN34, TSG101, TSLIG1, TSPAN13, TSPAN14, TSPAN3, TSPAN5, TSPAN7, TSPYL4, TSR2, TSTD2, TTC14, TTC17, TTC19, TTC3, TTC9C, TTLL7, TTYH2, TUBA1A, TUBA1B, TUBA1C, TUBA4A, TUBB, TUBB2A, TUBB2B, TUBB3, TUBB4B, TUBG1, TUG1, TULP3, TUSC3, TWF2, TXLNG, TXN, TXNDC17, TXNIP, TXNL1, TXNL4A, TYW3, UBA1, UBA3, UBA52, UBAC1, UBALD1, UBALD2, UBAP2L, UBC, UBE2B, UBE2D2, UBE2E1, UBE2F, UBE2I, UBE2J2, UBE2K, UBE2L6, UBE2M, UBE2S, UBE2V2, UBE3A, UBE4B, UBFD1, UBQLN1, UBR4, UBXN7, UCHL1, UCHL3, UCHL5, UFC1, UNC119, UNCX, UPF2, UQCC2, UQCC4, UQCR10, UQCRC2, UQCRFS1, URM1, USB1, USF2, USP15, USP22, USP33, USP34, USP48, USP7, USP8, UTP11, VAT1, VAV2, VAX2, VCAN, VCF1, VCL, VCP, VDAC2, VEZT, VGLL4, VIM, VKORC1, VPS13A, VPS13C, VPS25, VPS26A, VPS29, VPS36, VPS72, VSTM2A, WAPL, WASF1, WASHC3, WASL, WBP11, WDR1, WDR18, WDR43, WDR54, WDR82, WDR83OS, WIPI2, WSB2, XKR7, XPC, XRCC5, XRCC6, XTBD1, YAE1, YAF2, YBX1, YDJC, YEATS4, YIF1A, YIF1B, YIPF4, YIPF6, YPEL3, YPEL5, YTHDC1, YTHDF2, YTHDF3, YWHAB, YWHAG, YWHAH, ZBTB10, ZC2HC1A, ZC3H15, ZC3H6, ZC3H7A, ZC3H8, ZCCHC10, ZCCHC17, ZDHHC12, ZDHHC4, ZDHHC9, ZEB2, ZFAND2A, ZFC3H1, ZFHX3, ZFHX4, ZFP91, ZFR, ZFTA, ZFTRAF1, ZIC1, ZIC2, ZIC4, ZKSCAN1, ZMAT2, ZMAT5, ZMYM2, ZNF106, ZNF121, ZNF146, ZNF148, ZNF160, ZNF207, ZNF22, ZNF24, ZNF254, ZNF276, ZNF277, ZNF292, ZNF33A, ZNF35, ZNF385A, ZNF397, ZNF462, ZNF493, ZNF507, ZNF514, ZNF518A, ZNF581, ZNF605, ZNF606, ZNF638, ZNF644, ZNF75A, ZNF770, ZNF804A, ZNF827, ZNF83, ZNF84, ZNF875, ZNF91, ZNHIT3, ZNHIT6, ZRANB2, ZRSR2, ZSCAN9, ZSWIM7, ZSWIM8
